Paper: PMC9843437
Gene lists read by software from the paper's tables and supplementary files (Rummagene). Names were converted to human gene symbols, whatever the organism studied; row order is not kept.

Column: ccr-22-0611_supplementary_tables_s1-4_suppts1-4.xlsx-Supplementary_Table_S3-Unnamed_1
Caption: Supplementary Table S1. Discovery cohort of vital cells; Supplementary Table S2. Validation cohort/FFPE tissue samples; Supplementary Table S3. Differentially regulated genes; Supplementary Table S4. Selected gene variants compared between the paired treatment-naive vs. relapse cell samples  Click here for additional data file
Genes (173): ABCG2 AKT1 AKT1S1 AKT2 ALDH1A1 ALDH1A3 ALDH1B1 ALDH8A1 ALKBH2 ALKBH3 APEX1 APEX2 APLF ASCL1 ASPM ATR BAD BMI1 BRCA1 CAB39 CASP9 CD44 CDKN1B CHEK1 CHEK2 CHUK CITED1 CLK2 CRABP2 CREB1 CYP26A1 DDIT3 DLK1 DUT EEF2K EIF4B EIF4E EIF4EBP1 EIF4G1 FABP5 FABP7 FGFR4 FOXO1 FOXO4 FRS2 GAB1 GRB2 GSK3A GSK3B HES6 HEY2 HUS1 IGF1R IRS1 IRS2 KLF15 LHX2 LIG3 MAPKAP1 MBD4 MDC1 MDM2 MELK MGMT MLH1 MLH3 MLST8 MPG MSH2 MSH3 MSH4 MSH5 MSH6 MSI1 MTOR MUTYH MYCL NCAM1 NEIL1 NEIL2 NEIL3 NES NGF NKX2-2 NOTCH2 NR2E1 NR4A1 NTHL1 NTRK1 NUDT1 OGG1 OLIG1 OLIG2 OTX1 OTX2 PARP1 PARP2 PARP3 PAX2 PAX3 PAX6 PAX7 PDE3B PDGFRA PDPK1 PER1 PHLPP1 PIK3CA PIK3R1 PITX3 PMS1 PMS2 PNKP POLB POLQ POU3F2 POU3F3 POU5F1 PPARA PPARD PPARG PPARGC1A PPM1A PRKAA1 PRKAA2 PRKAB1 PRKAG1 PROM1 PTEN PTPN11 RAD1 RAD17 RAD9A RAD9B REST RFX4 RHEB RHOA RICTOR RIF1 RPS6 RPS6KB1 RPS6KB2 RPTOR RRM2 SALL2 SLC1A3 SMUG1 SOX1 SOX10 SOX2 SOX21 SOX5 SOX8 SOX9 STK11 STRADA TDG THEM4 TLX1 TOPBP1 TP53 TP53BP1 TRIB3 TSC1 TSC2 UNG VAX2 VCAM1 VIM XPA XPC XRCC1
